Paper: PMC8280185
Source: Rummagene, which extracts columns of genes from supplementary tables. Genes are given as human symbols even where the study used another organism, and not in the table's order.

Column: 41467_2021_24618_MOESM4_ESM.xlsx-Fig_1-Unnamed_1
Genes (57): ABL1, AKT1, APC, ASXL1, ATRX, BUB1B, CACNA1D, CCNE1, CDK4, CDKN2C, CIC, CREBBP, CYLD, EGFR, ERCC3, ERCC5, EXT2, FANCG, FGFR3, FH, FLT3, GATA3, GNA11, GNAQ, GNAS, H3C2, HRAS, IL7R, JAK1, JUN, KRAS, MAP2K4, MDM2, MDM4, MET, MITF, MYC, MYCN, NF1, NFE2L2, NOTCH1, NOTCH2, PDGFRA, PMS1, POT1, RAD21, RB1, RET, RPL10, SDHC, SDHD, SMARCA4, SOX2, STK11, TERT, TP53, UBR5
